Gene lists read by software from the paper's tables and supplementary files (Rummagene). Names were converted to human gene symbols, whatever the organism studied; row order is not kept.

Genes (828): ABCA12, ABCA4, ABCA5, ABCG1, ABHD12, ABHD17B, ABHD5, ABRACL, ACER1, ACER3, ACOX2, ACTC1, ACTG1, ACTG2, ADAM10, ADARB1, ADD2, ADGB, ADGRD2, ADGRF1, ADGRF5, ADH4, ADHFE1, ADORA1, ADPRM, ADRA1D, AFF3, AGPAT2, AGR2, AGR3, AGRN, AGT, AHRR, AIFM1, AK5, AK7, AKIP1, ALDOA, ALOX15, ALPL, ANKRD29, ANKRD34B, ANKRD36B, ANKRD66, ANO10, ANO3, ANPEP, ANTXR1, ANTXR2, ANXA5, ANXA9, APOBEC3B, APOBEC4, ARF3, ARF4, ARHGDIB, ARHGEF3, ARL15, ARMC10, ARPC1B, ARPC2, ARPC5, AS3MT, ASAP3, ASB11, ASCL2, ASF1B, ASIC2, ASPA, ASPN, ATAD1, ATG3, ATL3, ATP11A, ATP12A, ATP1A2, ATP6V1E1, ATP8A2, ATP9A, AZGP1, B3GNT5, B3GNT6, B4GALT4, BARD1, BARX1, BBIP1, BEND3, BGN, BHLHE41, BICC1, BID, BTD, BUB1, BZW1, C1GALT1, C1orf115, C1orf216, C20orf144, C2orf72, C3orf52, C4A, C6orf118, C9orf85, CA10, CA2, CABCOCO1, CACNG1, CACNG4, CAD, CADPS, CAPN2, CAPSL, CAPZA1, CARMIL1, CARTPT, CASP10, CASP8, CATSPERD, CAV1, CBX2, CCBE1, CCDC136, CCDC160, CCDC170, CCDC178, CCDC6, CCDC85A, CCDC90B, CCK, CCNO, CD163L1, CD276, CD300LG, CD38, CDC20B, CDC42, CDC42EP5, CDH10, CDH13, CDH7, CDHR4, CDK2AP1, CDR2, CDR2L, CEACAM5, CELSR3, CEP70, CFAP107, CFAP141, CFAP161, CFAP263, CFAP276, CFAP45, CFAP47, CFAP77, CFL1, CHAT, CHRM1, CHRNA2, CIB4, CIBAR2, CIDEC, CIMIP2C, CLCN7, CLDN1, CLDN8, CLEC5A, CLK4, CLPB, CLSPN, CLSTN3, CLTCL1, CMPK1, CMPK2, CMTM8, COL10A1, COL11A1, COL13A1, COL23A1, COL4A6, COMP, COMT, COPZ1, COQ6, CP, CREG2, CRISP3, CSRP1, CST9, CTNNAL1, CTNND2, CTTNBP2NL, CUL7, CUTC, CXCL10, CXCL11, CXCL14, CXCL9, CYB561A3, CYP11A1, CYP3A4, DACH2, DAPK2, DBN1, DCBLD1, DCUN1D1, DCXR, DDB1, DDR1, DEF6, DEGS1, DEPDC1B, DESI2, DGKG, DHFR, DIAPH3, DIO1, DIRAS2, DISC1, DLGAP1, DLGAP5, DLX3, DMBX1, DNAH3, DNAH8, DNAI1, DNAI2, DNAJC21, DNASE2, DPT, DPYS, DTWD1, DUSP22, DUSP8, DYTN, E2F3, EAF1, EAF2, ECE1, ECT2, EDN3, EEF2K, EEIG1, EFNA3, EID3, EIF2S2, ELANE, ENC1, ENG, ENPP4, ENPP5, ENTPD3, ENTREP1, EPCAM, EPHA4, EPHB6, ERICH5, ERP27, ETFA, F2R, F2RL2, F5, FABP6, FAM117B, FAM124A, FAM131B, FAM171A1, FAM216B, FAM241A, FAM53B, FAM81B, FAM86B2, FAM9B, FAP, FBXO38, FBXO6, FKBP1A, FKBP1C, FMOD, FNDC1, FOCAD, FOXA3, FOXB2, FOXM1, FOXN2, FOXS1, FPR3, FRA10AC1, FRAS1, FRK, FTCD, FUNDC1, FZD9, GABBR2, GALNT10, GALNT2, GALNT9, GALR1, GAMT, GDA, GDPD5, GET3, GFUS, GJC3, GLB1, GLIPR2, GLO1, GMIP, GNAS, GNPDA1, GNPTAB, GP2, GPER1, GPN1, GPR137B, GPR150, GPR160, GPR37, GPT2, GRIN3A, GRM8, GRN, GSC, GSDMC, GSTM2, GTF2E1, GTSE1, H2AC16, H2BC26, HABP2, HADHB, HEATR5A, HECTD2, HHIPL2, HIF3A, HOXC8, HS2ST1, HS6ST3, HSPB8, HTR4, HUNK, ICAM1, ID2, IDH1, IFNGR1, IGFL1, IGSF1, IGSF23, IL13RA1, IL17B, IL1R1, IL32, IL36RN, IMMT, INHBA, INSIG2, INSL5, IP6K3, IQUB, IRS1, IRS2, ISLR2, ISX, ITGA11, ITGB1BP1, ITGBL1, JPT1, KCNB1, KCNE1, KCNH6, KCNK13, KDM6A, KHDRBS3, KIF18A, KIF19, KIF23, KIF4A, KIF4B, KIFBP, KLF9, KLHDC1, KLLN, KNOP1, KPNA2, KRT2, KRT20, KRT36, KRT75, KRT80, KRT83, KRTAP5-2, LAMB4, LAMC1, LAMC2, LAMP2, LAMP5, LCNL1, LDAH, LDB3, LDHA, LGI3, LGI4, LGR6, LINGO1, LIPJ, LIX1, LNX1, LPAR3, LPL, LPXN, LRRC20, LRRC31, LRRC49, LRRC7, LRRN1, LSAMP, LSR, LURAP1L, LY6G6D, LY96, LYPD1, LZTFL1, MACIR, MACROH2A1, MACROH2A2, MAGED1, MALL, MAN1B1, MAP3K5, MAP3K9, MAP4K2, MAP4K4, MAP6D1, MARK2, MATK, MCF2, MCF2L2, MCIDAS, MCOLN3, MCTP1, MCU, MDH1B, MEGF11, MEGF6, MELK, MEP1A, MICAL2, MID1, MINPP1, MMP10, MMP11, MMP12, MMP13, MNX1, MOCOS, MPV17L, MPZ, MRPL35, MRPL58, MSL3, MSR1, MUC1, MUCL1, MYBL2, MYBPC1, MYL12B, NAA50, NAALADL2, NALCN, NCK1, NECTIN3, NEK11, NEK2, NFAM1, NHERF1, NICOL1, NIPA1, NIPSNAP3A, NKAIN1, NKAPL, NKX6-1, NMNAT2, NOD1, NOTCH3, NOX4, NPAS4, NPC1, NPC2, NPPC, NR2E1, NRG2, NRK, NRP1, NSF, NVL, NWD2, OAF, OASL, OCLN, OPRD1, ORAI2, OTOP3, OTULIN, OXCT1, OXNAD1, PAGE4, PAK1IP1, PALM2AKAP2, PARP9, PASK, PCCB, PCNX3, PCSK6, PDE11A, PDGFRL, PDIK1L, PDSS2, PEBP4, PEPD, PEX10, PFKFB2, PFKL, PGAP6, PGD, PGM2, PHYH, PIAS3, PIGA, PIGR, PIK3C2G, PKIB, PKM, PLA2G2A, PLA2G2C, PLA2G2E, PLAAT4, PLAT, PLCD4, PLCH1, PLCL1, PLEKHB2, PLEKHD1, PLIN4, PLOD3, PLPPR4, PNCK, POC1A, POLL, PON1, POSTN, PPARGC1A, PRDM8, PREX1, PRG4, PRKCH, PROK1, PRSS27, PRSS3, PRSS8, PSMA5, PSMD2, PSMD6, PSME3, PTBP3, PTEN, PTGR1, PTK6, PTK7, PTPRF, PTPRK, PXDN, QSER1, R3HCC1L, RAB18, RAB19, RAB43, RAB6B, RABIF, RAC1, RAET1L, RAI14, RALGPS1, RAP2B, RAPGEF4, RBFOX1, RBFOX3, RBKS, RBP7, RENBP, RGS17, RGS19, RGS9BP, RHBDL2, RHOH, RHOV, RIMKLA, RNF112, RNF130, RNF144B, RNLS, ROBO3, ROPN1L, RPE65, RPL31, RPP30, RPS28, RRM2, RSPH1, RTN1, RTN4R, SALL4, SAMD13, SAMHD1, SCIN, SCN1B, SCN4A, SDC4, SDF4, SDS, SEC14L1, SEC16A, SEL1L3, SELENOT, SEMA4G, SEPTIN11, SEPTIN8, SERPINA6, SESN2, SESN3, SETD6, SFRP4, SGCG, SGPP2, SH3GL1, SHCBP1, SHH, SHLD2, SI, SIPA1L1, SIX4, SLC10A7, SLC12A1, SLC12A8, SLC14A2, SLC16A10, SLC22A4, SLC22A7, SLC24A2, SLC25A18, SLC25A48, SLC2A4, SLC2A5, SLC2A6, SLC37A1, SLC37A3, SLC38A11, SLC39A11, SLC41A2, SLC44A1, SLC44A5, SLC45A3, SLC4A8, SLC5A1, SLC5A8, SLC6A20, SLC6A4, SLC7A14, SLC9A1, SLC9A9, SLC9B2, SMOC1, SMYD2, SNCG, SNRK, SNRNP40, SNX1, SNX3, SOBP, SPAG1, SPAG5, SPATA6L, SPATC1L, SPATS2L, SPEF1, SPMAP2, SPP1, SPRING1, SPRY3, SPTBN4, SPZ1, SQLE, SRD5A2, SRGAP1, SRGAP3, SSTR1, ST3GAL6, ST6GALNAC5, STAC, STAMBPL1, STAT2, STIM1, STIMATE, STMN2, STMND1, STOX1, STRA6, STRBP, STX3, STX6, STXBP6, SUB1, SUCNR1, SUGCT, SUSD1, SV2C, TACC3, TAFA5, TANGO2, TAPBP, TBC1D22B, TBC1D31, TBC1D9B, TCN1, TDO2, TEKT1, TFB1M, TFF1, TGFA, TGFB3, TGM2, THBS2, THSD1, TIMMDC1, TJP3, TLCD4, TLE1, TLN2, TMBIM4, TMEM106C, TMEM130, TMEM131L, TMEM132C, TMEM132E, TMEM138, TMEM158, TMEM163, TMEM168, TMEM200A, TMEM217, TMEM26, TMEM45B, TMEM52B, TMEM59L, TMEM63C, TMEM86A, TMEM87A, TMPRSS13, TMPRSS3, TNFRSF11A, TNFRSF19, TNFRSF21, TNFSF13, TNMD, TOMM40L, TOR3A, TOX2, TPM3, TPX2, TRIB1, TRNT1, TSPAN12, TSPAN13, TSPAN15, TSPAN5, TTC1, TTC16, TTC29, TTC7B, TTC9, TTLL10, TWF1, TYRP1, UBE2L3, UBE2R2, UBE2T, UGCG, UGDH, UGT2B10, UGT2B15, UGT2B17, ULBP2, UNK, VANGL1, VCAN, VDR, VSIG1, VSTM2A, VXN, WARS1, WASHC5, WDR45B, WEE1, WHR1, WIF1, WNT10B, WNT5A, WNT9A, WSB2, WWP2, YBX2, YPEL2, YWHAB, YY2, ZBBX, ZBTB16, ZCCHC17, ZDHHC16, ZFYVE27, ZHX3, ZMPSTE24, ZNF33B, ZNF467, ZNF589, ZNF641, ZNF821, ZNF823, ZNF860, ZYG11A
Column: 12885_2021_8593_MOESM1_ESM.xlsx-S5_TCGA_signature_ERGfusion-geneName

Genes (823): ABCA12, ABCA4, ABCA5, ABCG1, ABHD12, ABHD17B, ABHD5, ABRACL, ACER1, ACER3, ACOX2, ACTC1, ACTG1, ACTG2, ADAM10, ADARB1, ADD2, ADGB, ADGRD2, ADGRF1, ADGRF5, ADH4, ADHFE1, ADORA1, ADPRM, ADRA1D, AFF3, AGPAT2, AGR2, AGR3, AGRN, AGT, AHRR, AIFM1, AK5, AK7, AKIP1, ALDOA, ALOX15, ALPL, ANKRD29, ANKRD34B, ANKRD36B, ANKRD66, ANO10, ANO3, ANPEP, ANTXR1, ANTXR2, ANXA5, ANXA9, APOBEC3B, APOBEC4, ARF3, ARF4, ARHGDIB, ARHGEF3, ARL15, ARMC10, ARPC1B, ARPC2, ARPC5, AS3MT, ASAP3, ASB11, ASCL2, ASF1B, ASIC2, ASPA, ASPN, ATAD1, ATG3, ATL3, ATP11A, ATP12A, ATP1A2, ATP6V1E1, ATP8A2, ATP9A, AZGP1, B3GNT5, B3GNT6, B4GALT4, BARD1, BARX1, BBIP1, BEND3, BGN, BHLHE41, BICC1, BID, BTD, BUB1, BZW1, C1GALT1, C1orf115, C1orf216, C20orf144, C2orf72, C3orf52, C4A, C6orf118, C9orf85, CA10, CA2, CABCOCO1, CACNG1, CACNG4, CAD, CADPS, CAPN2, CAPSL, CAPZA1, CARMIL1, CARTPT, CASP10, CASP8, CATSPERD, CAV1, CBX2, CCBE1, CCDC136, CCDC160, CCDC170, CCDC178, CCDC6, CCDC85A, CCDC90B, CCK, CCNO, CD163L1, CD276, CD300LG, CD38, CDC20B, CDC42, CDC42EP5, CDH10, CDH13, CDH7, CDHR4, CDK2AP1, CDR2, CDR2L, CEACAM5, CELSR3, CEP70, CFAP107, CFAP141, CFAP161, CFAP263, CFAP276, CFAP45, CFAP47, CFAP77, CFL1, CHAT, CHRM1, CHRNA2, CIB4, CIBAR2, CIDEC, CIMIP2C, CLCN7, CLDN1, CLDN8, CLEC5A, CLK4, CLPB, CLSPN, CLSTN3, CLTCL1, CMPK1, CMPK2, CMTM8, COL10A1, COL11A1, COL13A1, COL23A1, COL4A6, COMP, COMT, COPZ1, COQ6, CP, CREG2, CRISP3, CSRP1, CST9, CTNNAL1, CTNND2, CTTNBP2NL, CUL7, CUTC, CXCL10, CXCL11, CXCL14, CXCL9, CYB561A3, CYP11A1, CYP3A4, DACH2, DAPK2, DBN1, DCBLD1, DCUN1D1, DCXR, DDB1, DDR1, DEF6, DEGS1, DEPDC1B, DESI2, DGKG, DHFR, DIAPH3, DIO1, DIRAS2, DISC1, DLGAP1, DLGAP5, DLX3, DMBX1, DNAH3, DNAH8, DNAI1, DNAI2, DNAJC21, DNASE2, DPT, DPYS, DTWD1, DUSP22, DUSP8, DYTN, E2F3, EAF1, EAF2, ECE1, ECT2, EDN3, EEF2K, EEIG1, EFNA3, EID3, EIF2S2, ELANE, ENC1, ENG, ENPP4, ENPP5, ENTPD3, ENTREP1, EPCAM, EPHA4, EPHB6, ERICH5, ERP27, ETFA, F2R, F2RL2, F5, FABP6, FAM117B, FAM124A, FAM131B, FAM171A1, FAM216B, FAM241A, FAM53B, FAM81B, FAM86B2, FAM9B, FAP, FBXO38, FBXO6, FKBP1A, FKBP1C, FMOD, FNDC1, FOCAD, FOXA3, FOXB2, FOXM1, FOXN2, FOXS1, FPR3, FRA10AC1, FRAS1, FRK, FTCD, FUNDC1, FZD9, GABBR2, GALNT10, GALNT2, GALNT9, GALR1, GAMT, GDA, GDPD5, GET3, GFUS, GJC3, GLB1, GLIPR2, GLO1, GMIP, GNAS, GNPDA1, GNPTAB, GP2, GPAT3, GPER1, GPN1, GPR137B, GPR150, GPR160, GPR37, GPT2, GRIN3A, GRM8, GRN, GSC, GSDMC, GSTM2, GTF2E1, GTSE1, H2BC26, HABP2, HADHB, HEATR5A, HECTD2, HHIPL2, HIF3A, HOXC8, HS2ST1, HS6ST3, HSPB8, HTR4, HUNK, ICAM1, ID2, IDH1, IFNGR1, IGFL1, IGSF1, IGSF23, IL13RA1, IL17B, IL1R1, IL32, IL36RN, IMMT, INHBA, INSIG2, INSL5, IP6K3, IQUB, IRS1, IRS2, ISLR2, ISX, ITGA11, ITGB1BP1, ITGBL1, JPT1, KCNB1, KCNE1, KCNH6, KCNK13, KDM6A, KHDRBS3, KIF18A, KIF19, KIF23, KIF4A, KIF4B, KIFBP, KLF9, KLHDC1, KLLN, KNOP1, KPNA2, KRT2, KRT20, KRT36, KRT75, KRT80, KRT83, KRTAP5-2, LAMB4, LAMC1, LAMC2, LAMP2, LAMP5, LCNL1, LDAH, LDB3, LDHA, LGI3, LGI4, LGR6, LINGO1, LIPJ, LIX1, LNX1, LPAR3, LPL, LPXN, LRRC20, LRRC31, LRRC49, LRRC7, LRRN1, LSAMP, LSR, LURAP1L, LY6G6D, LY96, LYPD1, LZTFL1, MACIR, MACROH2A1, MACROH2A2, MAGED1, MALL, MAN1B1, MAP3K5, MAP3K9, MAP4K2, MAP4K4, MAP6D1, MARK2, MATK, MCF2, MCF2L2, MCIDAS, MCOLN3, MCTP1, MCU, MDH1B, MEGF11, MEGF6, MELK, MEP1A, MICAL2, MID1, MINPP1, MMP10, MMP11, MMP13, MNX1, MOCOS, MPV17L, MPZ, MRPL35, MRPL58, MSL3, MSR1, MUC1, MUCL1, MYBL2, MYBPC1, MYL12B, NAA50, NAALADL2, NALCN, NCK1, NECTIN3, NEK11, NEK2, NFAM1, NHERF1, NICOL1, NIPA1, NIPSNAP3A, NKAIN1, NKAPL, NKX6-1, NMNAT2, NOD1, NOTCH3, NOX4, NPAS4, NPC1, NPC2, NPPC, NR2E1, NRG2, NRK, NRP1, NSF, NVL, NWD2, OAF, OASL, OCLN, OPRD1, ORAI2, OTOP3, OTULIN, OXCT1, OXNAD1, PAGE4, PAK1IP1, PALM2AKAP2, PARP9, PASK, PCCB, PCNX3, PCSK6, PDE11A, PDGFRL, PDIK1L, PDSS2, PEBP4, PEPD, PEX10, PFKFB2, PFKL, PGAP6, PGD, PGM2, PHYH, PIAS3, PIGA, PIGR, PIK3C2G, PKIB, PKM, PLA2G2A, PLA2G2C, PLA2G2E, PLAAT4, PLAT, PLCD4, PLCH1, PLCL1, PLEKHB2, PLEKHD1, PLIN4, PLOD3, PNCK, POC1A, POLL, PON1, POSTN, PPARGC1A, PRDM8, PREX1, PRG4, PRKCH, PROK1, PRSS27, PRSS3, PRSS8, PSMA5, PSMD2, PSMD6, PSME3, PTBP3, PTEN, PTGR1, PTK6, PTK7, PTPRF, PTPRK, PXDN, QSER1, R3HCC1L, RAB18, RAB19, RAB43, RAB6B, RABIF, RAC1, RAET1L, RAI14, RALGPS1, RAP2B, RAPGEF4, RBFOX1, RBFOX3, RBKS, RBP7, RENBP, RGS17, RGS19, RGS9BP, RHBDL2, RHOH, RHOV, RIMKLA, RIOX1, RNF112, RNF130, RNF144B, RNLS, ROBO3, ROPN1L, RPE65, RPL31, RPP30, RPS28, RRM2, RSPH1, RTN1, RTN4R, SALL4, SAMD13, SAMHD1, SCIN, SCN1B, SCN4A, SDC4, SDF4, SDS, SEC14L1, SEC16A, SEL1L3, SEMA4G, SEPTIN11, SEPTIN8, SERPINA6, SESN2, SESN3, SETD6, SFRP4, SGCG, SGPP2, SH3GL1, SHCBP1, SHH, SHLD2, SI, SIPA1L1, SIX4, SLC10A7, SLC12A1, SLC12A8, SLC14A2, SLC16A10, SLC22A4, SLC22A7, SLC24A2, SLC25A18, SLC2A4, SLC2A5, SLC2A6, SLC37A1, SLC37A3, SLC38A11, SLC39A11, SLC41A2, SLC44A1, SLC44A5, SLC45A3, SLC4A8, SLC5A1, SLC5A8, SLC6A20, SLC6A4, SLC7A14, SLC9A1, SLC9A9, SLC9B2, SMOC1, SMYD2, SNCG, SNRK, SNRNP40, SNX1, SNX3, SOBP, SPAG1, SPAG5, SPATA6L, SPATC1L, SPATS2L, SPEF1, SPMAP2, SPP1, SPRING1, SPRY3, SPTBN4, SPZ1, SQLE, SRGAP1, SRGAP3, SSTR1, ST3GAL6, ST6GALNAC5, STAC, STAMBPL1, STAT2, STIM1, STIMATE, STMN2, STMND1, STOX1, STRA6, STRBP, STX3, STX6, STXBP6, SUB1, SUCNR1, SUGCT, SUSD1, SV2C, TACC3, TAFA5, TANGO2, TAPBP, TBC1D22B, TBC1D31, TBC1D9B, TCN1, TDO2, TEKT1, TFB1M, TFF1, TGFA, TGFB3, TGM2, THBS2, THSD1, TIMMDC1, TJP3, TLCD4, TLCD4-RWDD3, TLE1, TLN2, TMEM106C, TMEM130, TMEM131L, TMEM132C, TMEM132E, TMEM138, TMEM158, TMEM163, TMEM168, TMEM200A, TMEM217, TMEM26, TMEM45B, TMEM52B, TMEM59L, TMEM63C, TMEM86A, TMEM87A, TMPRSS13, TMPRSS3, TNFRSF11A, TNFRSF19, TNFRSF21, TNFSF13, TNMD, TOMM40L, TOR3A, TOX2, TPM3, TPX2, TRIB1, TRNT1, TSPAN12, TSPAN13, TSPAN15, TSPAN5, TTC1, TTC16, TTC29, TTC7B, TTC9, TTLL10, TWF1, TYRP1, UBE2L3, UBE2R2, UBE2T, UGCG, UGDH, UGT2B10, UGT2B15, UGT2B17, ULBP2, UNK, VANGL1, VCAN, VDR, VSIG1, VSTM2A, VXN, WARS1, WASHC5, WDR45B, WEE1, WHR1, WIF1, WNT10B, WNT5A, WNT9A, WSB2, WWP2, YBX2, YPEL2, YWHAB, YY2, ZBBX, ZBTB16, ZCCHC17, ZDHHC16, ZFYVE27, ZHX3, ZMPSTE24, ZNF467, ZNF589, ZNF641, ZNF821, ZNF823, ZNF860, ZYG11A
Column: 12885_2021_8593_MOESM1_ESM.xlsx-S5_TCGA_signature_ERGfusion-HGNC_symbol

Paper: PMC8314517 (part 2 of 2)
